Gene lists read by software from the paper's tables and supplementary files (Rummagene). Names were converted to human gene symbols, whatever the organism studied; row order is not kept.

Genes (48): ABCB1, ABCC1, ABCG2, AGT, AHR, BAG3, BAX, BCHE, BCL2, CASP3, CASP9, CAT, CDKN2A, CIRBP, CTNNB1, CYP19A1, CYP2E1, CYP3A4, ESR1, FAS, GABRB1, GATA4, GJA1, GPT, GSR, HMGCR, HMOX1, HSPB1, MAPK1, MAPK8, MB, MPO, NQO1, PGR, POR, PPARA, SIRT1, SLC2A4, SOD1, THRB, TIMP3, TJP1, TKT, TNF, TSPO, VCL, VEGFA, XDH
Column: Table2.docx-0-Name

Genes (51): ABCB1, ABCC1, ABCG2, AGT, AHR, BAG3, BAX, BCHE, BCL2, CASP3, CASP9, CAT, CDKN2A, CIRBP, CTNNB1, CYP19A1, CYP2E1, CYP3A4, ESR1, FAS, GABRB1, GATA4, GJA1, GPT, GSR, HMGCR, HMOX1, HSP90AA1, HSPB1, IL1B, MAPK1, MAPK8, MB, METTL14, MPO, NQO1, PGR, POR, PPARA, SIRT1, SLC2A4, SOD1, THRB, TIMP3, TJP1, TKT, TNF, TSPO, VCL, VEGFA, XDH
Column: DataSheet1.csv--Original_ID

Paper: PMC12812405
